Paper: PMC8204734
Source: Rummagene, which extracts columns of genes from supplementary tables. Genes are given as human symbols even where the study used another organism, and not in the table's order.

Column: 11192_2021_Article_4038.nxml--Id
Caption: Structure-based Drug Design and Antiviral Drug Discovery,” “Coronavirus Detection Methods,” and “Animal Coronaviruses:” approximately 0.**4**  Modularity measurement of the communities yielded by the community detection algorithmC1C2C3C4C5C6
Genes (5): C6, C5, C2, C3, C4A
